Paper: PMC12592420
Source: Rummagene, which extracts columns of genes from supplementary tables. Genes are given as human symbols even where the study used another organism, and not in the table's order.

Column: 42003_2025_8903_MOESM1_ESM.pdf-1-Enzyme
Genes (7): CYP2D6, CYP2C9, CYP2C8, CYP2C19, CYP2B6, CYP3A4, CYP2E1
